Paper: PMC9429705
Source: Rummagene, which extracts columns of genes from supplementary tables. Genes are given as human symbols even where the study used another organism, and not in the table's order.

Column: 12931_2022_2137_MOESM1_ESM.docx-0-Primary_antibodies
Caption: activity in the lungs. Slices were then incubated with various primary antibodies (Additional file **1**)  Additional file 1: Table S1. Antibodies information for immunohistochemistry (IHC), immunofluorescent (IF) and western blot
Genes (7): PCNA, MMP9, GAPDH, PECAM1, KCNIP4, MMP2, AKT1
